Paper: PMC9873981 (part 1 of 20)
Gene lists read by software from the paper's tables and supplementary files (Rummagene). Names were converted to human gene symbols, whatever the organism studied; row order is not kept.

Column: mmc6.xlsx-BrM50-gene
Caption: Copy number variation estimation from WES data, related to Figures 1, 2, and S3, **Table S5. Copy number variation validation by LP-WGS, related to Figures 1, 2, and S3**  Table S5. Copy number variation validation by LP-WGS, related to Figures 1, 2, and S3
Genes (1987): A3GALT2, AAAS, AARS1, AARSD1, ABCB7, ABCC1, ABCC6, ABCF3, ABHD18, ABHD3, ABI3, ABR, ABRACL, ACADM, ACBD3, ACE, ACHE, ACOT6, ACR, ACTL6A, ACTL6B, ACVRL1, ADAM32, ADAMTS10, ADAMTSL5, ADGRE1, ADGRG1, ADGRG3, ADGRL1, ADI1, AEBP1, AGFG2, AGMAT, AGXT, AIMP2, AK4, AK6, AKAIN1, AKAP10, AKAP17A, AKIRIN1, ALDH6A1, ALG14, ALG3, ALKBH7, ALLC, ALX4, AMN1, AMT, AMY1A, AMY1B, AMY1C, AMY2A, AMY2B, ANAPC7, ANGPTL2, ANGPTL4, ANGPTL8, ANHX, ANKRD13A, ANKRD22, ANKRD33, ANKRD54, ANKRD61, ANKRD7, ANKRD9, ANP32E, AP1S1, AP2M1, AP4S1, AP5B1, APEH, APH1A, APLP2, APOBEC1, APOC1, APOE, APOH, APPBP2, APRT, AQP1, AR, ARF4, ARFGAP1, ARHGAP23, ARHGEF1, ARHGEF18, ARHGEF35, ARL1, ARL13A, ARL6IP1, ARMC1, ARMC10, ARMC7, ARPC3, ARRDC1, ARSA, ASB7, ASF1B, ASMT, ASMTL, ASNS, ASPDH, ASXL3, ASZ1, ATAD5, ATCAY, ATF6B, ATG4D, ATL3, ATP2A2, ATP5MC1, ATP5PD, ATP6V1A, ATP6V1G2, ATXN1L, AZU1, B4GALNT2, BAGE, BAGE3, BAGE4, BAIAP2L1, BANF1, BAP1, BAZ1A, BAZ1B, BBC3, BBOF1, BCAP29, BCL7A, BCL7B, BCL7C, BCLAF3, BCORL1, BEND3, BHLHA9, BHLHE22, BHMT, BICRA, BIN3, BIRC7, BLNK, BLTP3B, BLVRB, BMPR2, BOD1, BPTF, BRAP, BRD2, BRD4, BRD9, BRI3, BRIP1, BSDC1, BSG, BTF3L4, BTG3, BUD23, BYSL, C11orf68, C11orf86, C12orf56, C17orf58, C17orf78, C19orf25, C19orf53, C19orf67, C19orf81, C1QL4, C1QTNF4, C1QTNF6, C1orf122, C1orf216, C1orf226, C1orf54, C1orf74, C20orf96, C2CD4C, C3orf49, C3orf62, C3orf85, C5AR1, C5AR2, C5orf58, C6orf120, C6orf15, C8orf33, C8orf44-SGK3, C8orf58, CA14, CA2, CACNA2D2, CACNG6, CACNG7, CACNG8, CAD, CADM4, CADPS2, CALCOCO2, CALM3, CALML5, CAMK1G, CAMK2N2, CAPNS1, CAPZA2, CASP14, CATSPER1, CAV1, CAV2, CBLL1, CBY3, CCAR2, CCDC117, CCDC120, CCDC125, CCDC159, CCDC22, CCDC33, CCDC43, CCDC70, CCDC71L, CCDC85B, CCDC9, CCDC92B, CCHCR1, CCL18, CCL25, CCL26, CCL3, CCL3L1, CCL3L3, CCL4, CCL4L1, CCL4L2, CCNB1, CCNE2, CCR6, CCR9, CCZ1, CD24, CD2BP2, CD44, CD79A, CD79B, CD8A, CD8B, CDC14B, CDC37, CDK2AP1, CDK5RAP1, CDK7, CDKN2C, CDSN, CDT1, CDX1, CELF5, CENPH, CENPVL1, CENPVL2, CENPVL3, CEP112, CEP20, CEP72, CEP76, CERS4, CFAP300, CFAP58, CFC1B, CFL1, CFL2, CFTR, CGB1, CGB2, CGB3, CGB5, CGB7, CGB8, CHCT1, CHEK2, CHFR, CHIC2, CHMP4C, CHP1, CHPT1, CHRNA2, CHRNA6, CHRNB3, CHST7, CHTF8, CIART, CINP, CISD3, CLCC1, CLDN15, CLEC18B, CLEC18C, CLEC4C, CLEC4D, CLEC4E, CLIC2, CLPP, CLSPN, CLTC, CLUH, CLUL1, CMKLR2, CMPK1, CMTM3, CMTM4, CNIH1, CNIH4, CNOT10, CNOT6, CNR2, COA7, COG5, COIL, COL20A1, COL4A1, COLEC11, COLGALT1, COMMD3, COPG2, COPRS, COPS5, COPS9, COQ5, COX6A1, COX6B2, COX7A1, COX8C, CRB3, CRCP, CREB1, CRHBP, CRHR2, CRLF2, CRLF3, CRX, CRYBA1, CSF2RA, CSH1, CSH2, CSHL1, CSNK2A1, CSNK2A3, CST6, CTAGE15, CTAGE4, CTAGE6, CTAGE8, CTCFL, CTF1, CTNNBIP1, CTPS2, CTSS, CTSW, CTTNBP2, CUEDC1, CUX1, CWH43, CXADR, CXorf66, CYB561D2, CYP4V2, CYTH2, CYTH3, DAAM2, DACT3, DAGLB, DAP3, DAPK3, DBH, DBNL, DCAF12L1, DCAF12L2, DCAF15, DCAF7, DCDC2C, DCK, DDC, DDI2, DDX28, DDX39B, DDX41, DEFA1, DEFA1B, DEFA3, DEFA4, DEFA6, DEFB1, DEFB103A, DEFB103B, DEFB104A, DEFB104B, DEFB105A, DEFB105B, DEFB106A, DEFB106B, DEFB107A, DEFB107B, DEFB109B, DEFB125, DEFB126, DEFB127, DEFB130A, DEFB130B, DEFB4A, DEFB4B, DENND1C, DENND6A, DERPC, DEUP1, DHH, DHX34, DKC1, DLD, DLGAP3, DMRTC1, DMRTC1B, DMRTC2, DNA2, DNAAF2, DNAJB7, DNAJC16, DNAJC2, DNAJC30, DNAJC5G, DNAL1, DNTT, DOC2B, DOK3, DPEP2NB, DPH3, DPH7, DPPA2, DPPA3, DPPA4, DPRX, DPY19L4, DPY30, DRAP1, DRG1, DTD2, DUS2, DUS4L, DUS4L-BCAP29, DUSP21, DUXA, DVL3, DYNC1LI1, DYNC2I2, DYNLL1, EBP, ECE2, EDEM2, EEF1A1, EEF1AKMT4, EEF1AKMT4-ECE2, EEF1B2, EEF2, EEIG2, EFCAB10, EFCAB13, EFCAB3, EFCAB9, EFEMP2, EFHC2, EHD2, EHD4, EIF1AD, EIF2AK1, EIF2B4, EIF2B5, EIF2S3, EIF3A, EIF3L, EIF4ENIF1, EIF4G1, ELANE, ELF2, ELN, ELOA, EMC10, EMP3, ENSA, ENTREP1, EPCAM, EPHB4, EPHX3, EPO, EPOP, EPS8L3, ERP29, ESCO1, ESPL1, ESRP1, ETFBKMT, ETHE1, ETS1, EXD1, EXOSC6, EZHIP, FADS6, FAIM, FAM117B, FAM120C, FAM149A, FAM167A, FAM180B, FAM186A, FAM193B, FAM216A, FAM220A, FAM229A, FAM236A, FAM236B, FAM236C, FAM236D, FAM241B, FAM86B1, FAM86B2, FAM90A10, FAM90A26, FAM90A7, FBLIM1, FBLL1, FBN3, FBXL13, FBXL14, FBXL19, FBXO17, FBXO24, FBXO43, FBXO45, FCAR, FCGRT, FDXR, FEM1A, FGD1, FGF22, FIBP, FIS1, FIZ1, FKBPL, FLI1, FMR1, FMR1NB, FNDC4, FNDC5, FNTA, FOSL1, FOXA3, FOXD4L4, FOXD4L6, FOXI1, FOXI3, FOXL2, FOXL2NB, FOXM1, FOXP2, FOXP3, FRMD1, FRS3, FSBP, FSTL3, FSTL4, FTSJ1, FUCA1, FUNDC1, FZD2, FZD4, FZD9, GABRA5, GABRB3, GAGE1, GAGE10, GAGE12B, GAGE12C, GAGE12D, GAGE12E, GAGE12F, GAGE12G, GAGE12H, GAGE12I, GAGE12J, GAGE13, GAGE2A, GAGE2B, GAGE2C, GAGE2D, GAGE2E, GAGE4, GAGE5, GAGE6, GAGE7, GAGE8, GAL3ST4, GALE, GALNT15, GALR3, GARIN5A, GARIN5B, GATA5, GATC, GBP4, GBP5, GCK, GCN1, GDF3, GDNF, GDPD1, GGA3, GGH, GGPS1, GGTLC1, GGTLC3, GH1, GH2, GIGYF1, GJA9, GK, GLIS2, GMEB1, GMFB, GNA11, GNA13, GNA15, GNAS, GNB2, GNG2, GNG8, GNGT2, GNL3L, GNPDA1, GOLGA3, GOLGA6L1, GOLGA6L22, GOLGA6L6, GOLGA8A, GOLGA8F, GOLGA8G, GOLGA8K, GOLGA8M, GOLGA8O, GOLGA8S, GOLM2, GOLPH3L, GOSR2, GOT2, GPATCH1, GPC2, GPKOW, GPN3, GPR157, GPR179, GPR22, GPR31, GPR33, GPR85, GPSM2, GPX1, GPX7, GRAP, GRAPL, GREM2, GRID2IP, GRIN2C, GRIN2D, GRIPAP1, GRWD1, GSPT1, GSPT2, GSTM1, GSTM3, GSTM5, GTF2F1, GTF2H2, GTF2H2C, GTF2H2C_2, GTF2I, GTF2IRD2, GTF2IRD2B, GTF3C2, GTPBP6, GXYLT1, GXYLT2, H1-0, H2AC25, H2AZ2, H2BC26, H2BW1, H2BW2, H3-3A, HABP2, HABP4, HACD4, HACL2, HAS3, HBP1, HCAR1, HCAR2, HCAR3, HCN2, HDAC4, HDGFL2, HECTD1, HELZ, HEY1, HGSNAT, HIC2, HIP1, HIPK4, HLA-B, HLA-DOA, HLA-DPA1, HLA-DPB1, HLA-F, HLA-G, HMG20A, HMGCL, HMGN2, HNRNPH1, HNRNPH3, HNRNPM, HOOK3, HORMAD1, HPCA, HPS6, HSCB, HSD3B7, HSPA1A, HSPA1B, HSPA1L, HSPB1, HTR1D, HTR3C, HTR3D, HTR3E, HUWE1, HYAL2, HYAL4, ID3, ID4, IFI30, IFI35, IFNA10, IFNA21, IFNA4, IFNA7, IFNB1, IFNGR1, IFNW1, IFT172, IFT22, IFT70A, IGDCC4, IL11, IL22RA2, IL27RA, IL2RB, IL3RA, IL9R, IMMP2L, INAFM1, ING3, INMT, INO80D, INPP5B, INSR, INSYN2B, INTS15, INTS2, INTS8, IP6K3, IPO7, IQUB, IRAK4, IRF2BP1, IRF6, IRF8, IRGC, IRGQ, ISLR, ISLR2, ISOC2, ITFG2, ITGB3, ITPKA, ITPRIP, JMJD6, JMJD7, JMJD7-PLA2G4B, JOSD2, JPT1, KANK2, KANSL1, KAT6A, KBTBD2, KBTBD4, KCNA7, KCND1, KCNG3, KCNH6, KCNJ1, KCNJ14, KCNJ18, KCNK16, KCNK17, KCNMB1, KCTD2, KDELR1, KDELR2, KDM1A, KDM2B, KEAP1, KGD4, KHDC1L, KHSRP, KIAA1191, KIF1B, KIF2B, KIF3C, KIR2DL4, KIR2DS1, KIR2DS2, KIR2DS3, KIR2DS4, KIR2DS5, KIR3DL1, KIR3DL2, KIR3DS1, KLF14, KLF4, KLF8, KLHDC1, KLHL15, KLHL23, KLHL24, KLHL27, KLRB1, KMT2E, KMT5A, KMT5C, KPNA2, KPNA7, KPTN, KRTCAP3, KSR1, KTI12, LAMB3, LAMTOR2, LAMTOR4, LARP7, LCP2, LDB3, LDOC1, LGALS9, LIMA1, LIMK2, LIN28B, LIN7B, LINGO1, LINGO3, LIPM, LMBR1L, LMOD2, LMTK3, LOC102723475, LOC102723655, LOC102724197, LOC102725023, LOC112268354, LOC112268355, LONP2, LRCH4, LRG1, LRR1, LRRC17, LRRC18, LRRC37A, LRRC37A3, LRRC37B, LRRC4B, LRRN3, LRTM2, LSM14A, LSM2, LSM7, LSM8, LTBP4, LTK, LYPD4, LYPLA2, LYSET, LYVE1, LZIC, LZTFL1, MAFB, MAGEL2, MANEAL, MAP3K3, MAPK8IP2, MARCHF2, MARK4, MATK, MBD3, MBD3L1, MBD3L2, MBD3L2B, MBD3L3, MBD3L4, MBD3L5, MCCD1, MCMDC2, MCUR1, MDFIC, MED13, MED18, MED20, MED27, MED9, MEIOC, MEIS3, MET, METTL16, METTL21A, METTL23, METTL2A, MEX3D, MGAT2, MICA, MICALL1, MICB, MIER2, MINDY2, MINDY4, MISO1, MISP, MISP3, MIXL1, MLLT6, MLXIP, MLXIPL, MMP24, MOB1B, MOCS1, MOG, MOGAT3, MORN1, MORN3, MOSPD3, MPG, MPHOSPH9, MPP1, MPV17, MPV17L, MPV17L2, MRC2, MRI1, MRPL28, MRPL41, MRPL45, MRPL47, MRPL54, MRPS12, MRPS17, MRPS21, MSANTD3, MSI1, MSL1, MSL2, MST1, MTCH2, MTF1, MTFR1, MTMR4, MTO1, MTRES1, MTRFR, MUC12, MUC16, MUC17, MUC20, MUC3A, MUS81, MXRA7, MYADM, MYBL1, MYBPC2, MYCBP, MYDGF, MYG1, MYL10, MYL11, MYL7, MYO1F, MYOG, MYPOP, NAA50, NAALAD2, NALF2, NANOG, NANOGNB, NANOS1, NANOS2, NAPA, NAPEPLD, NAT14, NAT16, NBPF1, NBPF19, NBPF26, NBPF6, NCF1, NCF4, NCLN, NCR1, NDRG1, NDUFA1, NDUFA5, NDUFAF1, NDUFB5, NDUFS1, NDUFS3, NDUFS5, NECTIN2, NEK3, NFKBIL1, NFRKB, NHSL3, NIBAN3, NICN1, NIPSNAP2, NKAIN3, NKAIN4, NKRF, NLRP12, NLRP2, NLRP7, NME1, NME1-NME2, NME2, NME4, NMNAT1, NMRK2, NMU, NOA1, NOCT, NOL11, NOMO1, NOP53, NOP58, NOSIP, NOTCH2NLC, NOTCH2NLR, NOTCH3, NPEPPS, NPIPA5, NPIPB15, NPRL2, NPTX2, NPVF, NPY4R2, NR1D1, NRBP1, NRIP2, NRSN2, NSMCE3, NSMCE4A, NSUN6, NT5C, NT5DC2, NTF4, NUDT11, NUFIP2, NUP210L, NUP43, NUP85, NUSAP1, NUTM2A, NUTM2D, NVL, NXNL1, OAZ1, OCM, OCM2, ODAD1, OGT, OIP5, OLFML1, OPALIN, OPHN1, OPN1LW, OPN1MW, OPN1MW2, OPN1MW3, OPRD1, OR11H2, OR14J1, OR1I1, OR2A1, OR2A14, OR2A2, OR2A42, OR2A7, OR2B3, OR2G6, OR2J1, OR2J2, OR2J3, OR2T10, OR2T11, OR2T2, OR2T29, OR2T3, OR2T34, OR2T35, OR4C11, OR4C15, OR4C16, OR4F16, OR4F29, OR4F3, OR4K2, OR4K3, OR4M1, OR4N2, OR4Q3, OR52K1, OR52M1, OR5V1, ORAI1, ORAI3, ORC5, ORM1, OTOP2, OTOS, OTP, OTUD5, OVOL1, OVOL2, P2RY8, PABPC1L2A, PABPC1L2B, PADI6, PAFAH1B1, PAFAH1B2, PAGE4, PALM, PALM3, PANK3, PANX1, PAQR9, PATZ1, PBDC1, PBLD, PCK1, PCOLCE, PCSK4, PDCD5, PDCL2, PDE10A, PDE12, PDE4A, PDE4C, PDGFRB, PDIA4, PDLIM2, PDLIM7, PDPR, PEAK3, PEBP1, PECAM1, PEX26, PFDN5, PGAM2, PGAP6, PGBD2, PGLS, PHACTR4, PHF10, PHF8, PHKA1, PHOSPHO1, PHOSPHO2, PHOSPHO2-KLHL23, PIAS4, PIEZO1, PIK3CB, PIK3CG, PIK3IP1, PIK3R2, PIM2, PINLYP, PITHD1, PITPNC1, PITX1, PKN3, PKP1, PLA2G1B, PLA2G4B, PLA2G4D, PLA2G4E, PLA2G4F, PLAUR, PLCXD1, PLD3, PLEKHA5, PLEKHM2, PLEKHO1, PLIN4, PLIN5, PLK5, PLOD3, PLPP2, PLPPR3, PLS1, PMPCB, PMS2, POLD1, POLD2, POLE2, POLM, POLR1H, POLR2B, POLR2K, POLR3K, POLRMT, POMK, POP7, POPDC1, PORCN, POTEB, POTEB2, POTEB3, POTEE, POTEG, POTEM, POU2AF1, POU2AF3, POU5F1, POU5F1B, PPIA, PPM1D, PPM1E, PPM1G, PPP1CB, PPP1R11, PPP1R3A, PPP1R3F, PPP1R42, PPP2R3B, PPP6C, PQBP1, PRAF2, PRAM1, PRDM10, PRH1, PRH1-TAS2R14, PRH2, PRICKLE4, PRKACA, PRKAR2B, PRKCG, PRKCI, PRKD2, PRKRIP1, PRPF3, PRPH, PRPH2, PRR11, PRR23A, PRR23D1, PRR23D2, PRRG2, PRRT1, PRSS1, PRSS2, PRSS38, PRSS48, PRSS55, PRSS57, PRTN3, PRX, PRXL2C, PSG1, PSG11, PSG2, PSG3, PSG6, PSG7, PSG8, PSIP1, PSMC2, PSMD12, PSMD14, PSMD2, PSMD7, PSMG2, PSORS1C1, PSORS1C2, PSPH, PSPN, PTBP1, PTGES3L, PTGES3L-AARSD1, PTGIR, PTP4A2, PTPMT1, PTPN2, PTPN20, PTRH2, PUM1, PURB, PUS7, PVRIG, PXN, QTGAL, RAB11B, RAB13, RAB19, RAB25, RAB2A, RAB39B, RAB3A, RAB42, RAB5IF, RAB6D, RABL2B, RAC1, RAD17, RAD51C, RAD54B, RAD9B, RANBP2, RAP1B, RARS1, RASSF1, RAX2, RBBP4, RBM12B, RBM24, RBM3, RBM4B, RBMX, RBP7, RBX1, RCC1, RCC2, RCN3, RCOR3, REEP6, REPS1, RER1, RESF1, REST, RFC3, RFC5, RFX1, RGPD6, RGS22, RGS9, RHBDF1, RHBDL2, RHEBL1, RHNO1, RHOA, RHOD, RHOT1, RILPL1, RILPL2, RIMBP3, RIMBP3B, RIMBP3C, RINT1, RLN3, RMND5A, RNASEH1, RND2, RNF113A, RNF126, RNF133, RNF148, RNF157, RNF168, RNF170, RNF187, RNF39, RNPC3, ROCK1, RPAP1, RPEL1, RPH3AL, RPIA, RPL11, RPL18, RPL27, RPL28, RPL36AL, RPL39, RPL5, RPL6, RPLP0, RPN1, RPRML, RPS19, RPS27, RPS29, RPS6KA1, RPS7, RPSA2, RRAGC, RSL1D1, RSPH1, RSPH10B, RSPH10B2, RTF1, RTN3, RUFY1, RUFY2, RUNDC1, S100G, S100PBP, S1PR4, S1PR5, SACK1E, SAE1, SALL3, SALL4, SAMD1, SAMTOR, SAP25, SAPCD1, SART1, SAT1, SBK1, SBK2, SBK3, SBNO1, SCAF4, SCAI, SCGB1C2, SCIMP, SCPEP1, SCYL2, SDHAF3, SEC13, SEC16A, SELENOW, SELP, SEMA4D, SEMA6B, SEPTIN1, SEPTIN14, SEPTIN4, SEPTIN6, SERF1A, SERF1B, SERPINA1, SERPINA11, SERPINA9, SERPINE1, SERTAD1, SERTAD3, SESN2, SET, SETD1A, SFPQ, SGK3, SGPP1, SH2B2, SH2D1B, SHANK3, SHC2, SHISA7, SHISAL2A, SHKBP1, SHLD2, SHOX, SHQ1, SIAH3, SIMC1, SIRT4, SKA2, SLA2, SLC10A2, SLC10A5, SLC12A9, SLC15A4, SLC16A1, SLC16A5, SLC20A2, SLC22A1, SLC25A17, SLC25A23, SLC25A34, SLC25A41, SLC25A43, SLC25A5, SLC25A6, SLC26A3, SLC26A5, SLC27A1, SLC2A14, SLC2A3, SLC2A9, SLC30A3, SLC30A5, SLC33A1, SLC35A2, SLC37A3, SLC38A5, SLC61A1, SLC6A20, SLC7A3, SLC8A2, SLC9A7, SLCO4A1, SMCO1, SMG1, SMG8, SMIM10L1, SMIM19, SMIM2, SMIM30, SMIM7, SMIM9, SMN1, SMN2, SMURF1, SMURF2, SNAPC3, SNF8, SNN, SNRNP25, SNRNP35, SNRNP70, SNRPD1, SNTA1, SNX17, SNX32, SNX6, SOCS7, SOD1, SORBS3, SOWAHC, SOX12, SPACA4, SPAG1, SPAG11A, SPAG11B, SPAG9, SPAM1, SPANXN2, SPATA31A6, SPC24, SPDYE10, SPDYE13, SPDYE14, SPDYE15, SPDYE3, SPDYE6, SPDYE8, SPIB, SPINDOC, SPINK2, SPIRE1, SPMAP2, SPMIP9, SPPL2B, SPPL2C, SPTBN2, SPTBN4, SPTBN5, SPTLC2, SPTSSA, SRCIN1, SRL, SRPK2, SRRM5, SRRT, SRSF1, SRSF2, SRSF9, SRXN1, SSC5D, SSR2, SSTR3, SSX2, SSX2B, SSX4, SSX4B, SSX7, ST13, ST6GALNAC1, ST7, STAC3, STAG3, STARD3NL, STEEP1, STMN2, STRA6, STUM, SULT2A1, SULT2B1, SUMO1, SUMO2, SYAP1, SYCP3, SYDE1, SYK, SYMPK, SYNGR4, SYT12, SYT3, SZRD1, TAC1, TACO1, TADA2A, TAF12, TAF9, TAMM41, TAOK3, TARP, TAS2R14, TAS2R19, TAS2R20, TAS2R30, TAS2R31, TAS2R42, TAS2R43, TAS2R46, TAS2R50, TASL, TBC1D10B, TBC1D20, TBC1D25, TBC1D3B, TBCC, TBK1, TBL2, TCEA1, TCF15, TCF19, TCF24, TCF3, TCTA, TECPR1, TECPR2, TEFM, TEKTL1, TES, TEX10, TEX14, TEX29, TEX51, TEX52, TFAP4, TFE3, TFEC, TFF1, TFF2, TFF3, TFR2, TG, TGIF2, TGIF2-RAB5IF, THAP1, THOC2, THOC7, THRA, TICAM1, TIMM17B, TIMM22, TIMM8A, TIPE1, TJP1, TLE2, TLE3, TLE5, TLE6, TLK2, TLR3, TLR5, TM2D1, TM4SF19, TMC7, TMCO1, TMEM115, TMEM143, TMEM14A, TMEM150B, TMEM168, TMEM190, TMEM191B, TMEM191C, TMEM192, TMEM229A, TMEM238, TMEM272, TMEM35B, TMEM38A, TMEM41B, TMEM54, TMEM65, TMEM67, TMEM69, TMEM82, TMPRSS11E, TMPRSS3, TMSB10, TMSB15B, TNFSF9, TNR, TOMM40, TOMM6, TP53INP1, TP53TG3, TP53TG3B, TP53TG3C, TP53TG3D, TP53TG3E, TP53TG3F, TPD52, TPPP, TPRX1, TPTE, TRA2A, TRAPPC14, TRARG1, TRIAP1, TRIM25, TRIM31, TRIM35, TRIM37, TRIM40, TRIM49C, TRIM49D1, TRIM49D2, TRIM54, TRIM56, TRIM60, TRIM64, TRIM73, TRIM74, TRIML1, TRIML2, TRIP6, TRMT2B, TRNAU1AP, TROAP, TSBP1, TSGA10IP, TSGA13, TSLIG1, TSR2, TSSK3, TTC27, TTLL6, TTPA, TUBA1A, TUBA1B, TUBA1C, TUBA8, TUBB2B, TUBB4A, TUBB8, TUBB8B, TUBGCP5, TUSC2, TWF1, TXLNG, TXNDC11, TXNDC12, TYMS, TYRO3, UBASH3A, UBE2A, UBE2G1, UBE2S, UBE2W, UBE2Z, UBE4B, UBQLN2, UBQLN4, UBTFL1, UBXN2A, UBXN7, UCN, UFSP1, UGT2B15, UGT2B17, UNC13A, UPF3B, UQCC2, UQCC5, UQCR11, USH1G, USP17L1, USP17L10, USP17L11, USP17L12, USP17L13, USP17L15, USP17L17, USP17L18, USP17L19, USP17L2, USP17L20, USP17L21, USP17L22, USP17L3, USP17L4, USP17L7, USP17L8, USP18, USP27X, USP29, USP36, USP4, USP42, USP49, UTP14A, UTP25, UTP4, UTP6, VARS1, VAT1, VAV1, VBP1, VCPIP1, VDAC3, VDR, VEGFA, VEZF1, VGF, VIRMA, VMP1, VPS29, VPS33A, VPS37D, VPS45, VSIG10, VWA5B2, VWA7, WAC, WASHC1, WDFY4, WDR1, WDR13, WDR45, WDR53, WDR89, WNK3, WNT2, WNT3, WSB2, XBP1, XIAP, XKR5, XKRX, XPNPEP3, XPOT, XRCC1, XRCC2, YAF2, YARS1, YIPF6, YJU2B, YKT6, YPEL2, YRDC, YTHDF2, ZAN, ZBED6, ZBP1, ZBTB10, ZBTB8A, ZBTB8B, ZC3H11A, ZC3H6, ZC3H7A, ZCCHC13, ZCCHC3, ZCRB1, ZDBF2, ZDHHC11, ZDHHC11B, ZDHHC12, ZDHHC15, ZDHHC4, ZFAND1, ZFP14, ZFP42, ZFP57, ZFP82, ZFR2, ZFTA, ZFX, ZIM3, ZKSCAN7, ZMIZ2, ZMYM1, ZMYM5, ZMYM6, ZMYND10, ZMYND19, ZNF12, ZNF143, ZNF146, ZNF157, ZNF16, ZNF169, ZNF257, ZNF260, ZNF264, ZNF268, ZNF280B, ZNF316, ZNF362, ZNF367, ZNF382, ZNF398, ZNF410, ZNF414, ZNF425, ZNF428, ZNF442, ZNF443, ZNF445, ZNF48, ZNF480, ZNF513, ZNF524, ZNF528, ZNF529, ZNF534, ZNF541, ZNF556, ZNF558, ZNF564, ZNF565, ZNF566, ZNF57, ZNF575, ZNF576, ZNF578, ZNF579, ZNF605, ZNF610, ZNF611, ZNF628, ZNF630, ZNF652, ZNF660, ZNF676, ZNF681, ZNF692, ZNF701, ZNF705B, ZNF705D, ZNF705G, ZNF709, ZNF713, ZNF716, ZNF726, ZNF746, ZNF766, ZNF77, ZNF777, ZNF786, ZNF799, ZNF808, ZNF821, ZNF839, ZNF852, ZNF853, ZNF880, ZNF91, ZNF92, ZNG1F, ZNHIT1, ZNRF4, ZSWIM4, ZSWIM5, ZYG11B

Column: mmc6.xlsx-BrM58-gene
Genes (1241): AARS1, ABHD3, ABHD8, ACOT6, ACTL8, ADAM10, ADAMTSL4, ADAP2, ADGRB1, ADGRE5, ADGRL1, ADI1, ADPRS, AFF4, AGBL2, AGER, AGPAT1, AHCY, AIF1, AK6, AKAP17A, AKIRIN1, AKR1A1, ALDH16A1, ALDH7A1, ALDOA, ALKBH7, ALLC, ALOX15, AMD1, AMELY, AMHR2, AMN1, AMT, ANAPC16, ANAPC7, ANGPTL4, ANKLE1, ANKRD12, ANKRD24, ANKRD9, ANO8, ANP32E, ANXA2R, ANXA9, AP1M1, AP1M2, AP2A2, AP2S1, AP3S2, AP4S1, APH1A, APOBEC1, APOD, APOO, ARC, ARF4, ARF6, ARFGAP1, ARHGAP35, ARHGEF16, ARID4B, ARL11, ARL17A, ARL17B, ARL6IP1, ARMC12, ARNT, ARPC3, ARRB2, ASCC1, ASF1B, ASH1L, ASIC4, ASIP, ASL, ASMT, ASMTL, ASPRV1, ASTN1, ATAD1, ATAD5, ATF6B, ATG4D, ATP2A2, ATP5IF1, ATP6V0E1, ATP6V1G2, ATP6V1G3, B3GAT3, BABAM1, BAG6, BAZ1A, BAZ2A, BAZ2B, BBIP1, BCAT2, BCL2A1, BIRC7, BMI1, BNIPL, BOLA2, BOLA2-SMG1P6, BOLA2B, BORCS7, BPY2, BPY2B, BPY2C, BRAP, BRD2, BRINP2, BSCL2, BSPH1, BTG1, BTNL2, BUD23, BYSL, BZW1, C10orf62, C11orf98, C15orf62, C19orf53, C19orf67, C1QTNF8, C1orf54, C1orf56, C2, C2orf42, C3orf62, C4A, C4B, C4B_2, C6orf15, C8A, C8B, C8orf44-SGK3, CA11, CA14, CAPZA1, CARF, CASTOR2, CATIP, CAVIN1, CBX3, CC2D1B, CCDC117, CCDC125, CCDC17, CCDC62, CCDC87, CCDC89, CCHCR1, CCL1, CCL13, CCL18, CCL3L3, CCL4, CCNB1, CCNG2, CCS, CCZ1, CD2BP2, CD320, CD55, CD69, CD70, CD99, CDC16, CDC37, CDC42EP2, CDC42SE1, CDC42SE2, CDK19, CDK2AP1, CDK7, CDKL1, CDKL3, CDKN2C, CDKN2D, CDSN, CDY1, CDY1B, CDY2A, CDY2B, CELF4, CENPH, CENPO, CEP19, CEP68, CEP95, CERS2, CERS4, CFAP251, CFAP99, CFB, CFH, CFHR1, CFHR3, CFL2, CGAS, CHAMP1, CHEK2, CHGA, CHID1, CHPF, CHRFAM7A, CIART, CIB3, CLEC1A, CLEC9A, CLIC4, CLIP1, CLK1, CLPP, CLTC, CNPY2, COL20A1, COL22A1, COL8A2, COLEC11, COMMD3, COMMD3-BMI1, COPS4, COPS5, COQ10A, COQ10B, CORO1A, COX5A, COX6A1, CPNE1, CRB3, CRCP, CREB3L3, CREB3L4, CREBBP, CREBL2, CRELD1, CRHR1, CRLF2, CRLF3, CRTC2, CRX, CRYBA1, CRYZL1, CS, CSE1L, CSF2RA, CSKMT, CSNK1G1, CSRNP2, CST1, CST4, CSTA, CSTF3, CTDSP1, CTDSPL2, CTNNBIP1, CTSF, CTSK, CTSS, CTXND2, CWH43, CXCL16, CXorf58, CYB5B, CYP17A1, CYP21A2, CYTIP, DAP3, DAZ1, DAZ2, DAZ3, DAZ4, DBP, DCAF12, DCAF15, DDA1, DDIT4, DDR1, DDX21, DDX28, DDX39A, DDX39B, DDX3X, DDX3Y, DDX43, DDX5, DDX56, DDX59, DEFA1, DEFA1B, DEFA3, DEFA4, DEFA6, DEFB131A, DEGS1, DEMA1, DENND1C, DENND4B, DENND5A, DENND6A, DENR, DHRSX, DHTKD1, DLGAP5, DMAC2L, DNA2, DNAAF2, DNAH12, DNAJB7, DNAJC12, DNAJC28, DNAJC30, DNAJC8, DNAL1, DOC2A, DONSON, DPEP2NB, DPF2, DPPA3, DPPA5, DPY19L4, DSN1, DUS2, DUSP16, DUX4, DXO, DYNC2I2, DYNLT1, EAPP, EBI3, EBPL, ECM1, EEF1A1, EEF1G, EGFL8, EHMT2, EIF1AY, EIF2S3, EIF3J, EIF4H, ELF1, EMC3, EML3, ENSA, ERGIC3, ERO1A, ETFBKMT, EVPLL, EXD1, EXOSC6, EXTL2, EYA3, EZR, FAM135B, FAM162A, FAM177A1, FAM216A, FAM219B, FAM25A, FAM32A, FANCD2, FANCD2OS, FASTKD1, FBLIM1, FBXL20, FBXO17, FBXO28, FBXO45, FCAR, FDPS, FGF21, FGFR4, FIMP1, FKBP5, FKBPL, FKRP, FLT3LG, FOS, FOSB, FOXP3, FRG2, FRG2B, FRMD8, FUS, FUT1, FUT2, GABPB1, GABPB2, GAGE1, GAGE10, GAGE12C, GAGE12E, GAGE12H, GAGE12J, GAGE13, GAGE2A, GAGE2B, GAGE2C, GAGE2D, GAGE2E, GAGE8, GALM, GANAB, GART, GCHFR, GDF10, GDF2, GDF3, GDPD3, GEMIN6, GFRA1, GFRA3, GFY, GGTLC2, GGTLC3, GINM1, GIPR, GJA9, GJB1, GMEB1, GMPPA, GNG3, GNL1, GOLGA6L6, GOLGA8K, GOLGA8O, GOLM2, GOLPH3L, GON4L, GPBP1L1, GPN3, GPR160, GPR174, GPR4, GPRIN2, GPSM3, GPX1, GRIPAP1, GSPT1, GTF2F1, GTF2H4, GTF2I, GTF2IRD1, GTF2IRD2, GTF2IRD2B, GTF3C6, GTPBP3, GTPBP6, H2AC25, H2AZ2, H2BC26, H3-5, H3-7, HAUS6, HBA1, HBA2, HBEGF, HBM, HBQ1, HBZ, HCAR1, HCAR2, HCAR3, HECTD1, HHEX, HIGD1C, HLA-B, HLA-DOA, HLA-DOB, HLA-DPA1, HLA-DPB1, HLA-DQB2, HLA-DRA, HLA-E, HMGB4, HNRNPA2B1, HNRNPH1, HNRNPH3, HNRNPM, HNRNPUL2, HOGA1, HORMAD1, HPD, HSCB, HSD17B14, HSFY1, HSFY2, HSH2D, HVCN1, HYCC1, HYCC2, IDE, IFI30, IFNGR2, IFT81, IGLL5, IL17RC, IL23A, IL27RA, IL3RA, IL9R, INHA, INO80, INTS5, IPO7, ISX, ITM2B, IZUMO1, JMJD1C, JRK, JTB, KANK3, KANSL1, KAT8, KBTBD6, KBTBD7, KCND1, KCNQ3, KCNRG, KCTD20, KCTD7, KDM2B, KDM5D, KEAP1, KGD4, KHDC3L, KHSRP, KIF11, KIFBP, KIR2DL4, KIR2DS1, KIR2DS2, KIR2DS3, KIR2DS4, KIR2DS5, KIR3DL1, KIR3DL2, KIR3DS1, KLB, KLF2, KLF3, KLF6, KLHDC1, KLHDC2, KLHL15, KLHL27, KLHL41, KLHL5, KLLN, KMT5A, KNL1, KNTC1, KPNA1, KRI1, L2HGDH, LAT2, LBHD1, LDLR, LEFTY2, LETMD1, LGALS3, LGALS9C, LIAS, LILRB1, LILRB4, LIMA1, LIN54, LINC02210-CRHR1, LINGO3, LITAF, LMCD1, LMNB2, LOC102725023, LOC110384692, LOC112268354, LOC112268355, LOC112694756, LRRC37A2, LRRC55, LRRN4CL, LSM7, LST1, LTA, LTB, LUC7L, LZIC, MAGT1, MALT1, MAMSTR, MAP2K2, MAP3K12, MAP4K5, MAP7D1, MAPK3, MAPT, MARCHF2, MARCHF7, MAS1L, MBD3L1, MCCD1, MCL1, MCMDC2, MECP2, MED11, MED18, MED20, MED24, MEPCE, METTL16, MGARP, MGAT2, MICA, MICB, MICU1, MILR1, MINDY1, MINDY2, MISP3, MIX23, MLLT11, MMS19, MND1, MORN3, MORN4, MPI, MPV17L2, MRI1, MRPL34, MRPS12, MRPS21, MSL1, MTA2, MTCL2, MTDH, MTIF2, MTO1, MTRES1, MTRFR, MUC2, MUC20, MUC21, MUC22, MUC6, MUCL3, MXD1, MYBL1, MYCBP, MYL11, NASP, NBEAL1, NCF1, NCOA1, NCR3, NDC80, NDRG3, NDUFA3, NDUFA7, NDUFB3, NDUFC1, NDUFS5, NEK9, NELFE, NEMF, NEU1, NFAT5, NFE2L3, NFKBIA, NFKBIL1, NFS1, NIF3L1, NKAIN4, NKRF, NLGN4Y, NLRC4, NOL7, NOTCH4, NPAS1, NPFF, NPIPB11, NPIPB12, NPIPB13, NPIPB3, NPIPB5, NPRL3, NR1D1, NRBF2, NRROS, NTF3, NTM, NTN5, NUFIP2, NYAP1, OAZ1, OBSL1, OCM, OGDH, OOEP, OPA3, OPN1LW, OPN1MW, OPN1MW2, OPN1MW3, OR11H1, OR11H12, OR11H2, OR1F1, OR2H1, OR4F16, OR4F17, OR4F29, OR4F3, OR4K2, OR4K3, OR4M1, OR4M2, OR4N2, OR4N4, OR4Q3, OR5AU1, ORAI1, ORC1, ORC2, OSCAR, OTUD5, P2RY8, PAK2, PAN2, PBLD, PBX2, PCBP1, PCBP2, PCDH11Y, PCLAF, PCMTD2, PDE12, PDE4A, PDE4C, PDS5A, PEAK3, PGBD2, PHACTR4, PHAX, PHC3, PHF20, PHLPP2, PI4K2A, PIGX, PIH1D1, PIK3R2, PIWIL1, PKLR, PKN3, PLAC8, PLAU, PLCXD1, PLEKHA4, PLPPR1, PLXNA2, PMS2, POLA2, POLE2, POLG2, POM121C, POTEB, POTEB2, POTEB3, POTED, POTEG, POTEH, POTEM, POU5F1, POU5F1B, POU6F1, PPCDC, PPIA, PPIG, PPIL3, PPIL4, PPM1E, PPM1N, PPP1CC, PPP1R15A, PPP1R35, PPP1R3F, PPP1R42, PPP2CA, PPP2R3B, PPP2R3C, PPP4C, PPP6C, PPT1, PPT2, PPTC7, PRAM1, PRAME, PRB1, PRB2, PRB3, PRB4, PRIMA1, PRKACA, PRKAR2A, PRKCI, PRMT2, PRORP, PRPF3, PRPF38A, PRR13, PRR20A, PRR20B, PRR20C, PRR20D, PRR20E, PRR3, PRRC2A, PRRT1, PRRT3, PRSS36, PRSS8, PRUNE1, PRY, PRY2, PSCA, PSMB8, PSMD9, PSORS1C1, PSORS1C2, PSPN, PTAFR, PTBP3, PTEN, PTH2, PTPN22, PTPRC, PTRH2, PTRHD1, PURB, PUS10, PXDN, PXT1, PYCARD, QPCTL, QPRT, RAB11B, RAB13, RAB3A, RAB3D, RAB42, RAB5IF, RAB8A, RAD17, RAD51, RAD51C, RAD9B, RANBP2, RASIP1, RB1, RBM12, RBM14, RBM14-RBM4, RBM34, RBM39, RBM47, RBMY1A1, RBMY1B, RBMY1D, RBMY1E, RBMY1F, RBMY1J, RBP3, RBX1, RCC1, RCC1L, REG1A, REG1B, REG3G, REL, RESF1, RFC1, RFC2, RFX1, RHBDL2, RHD, RHOA, RHOF, RILPL2, RLF, RLN1, RLN3, RMDN3, RNASEH1, RNF168, RNF187, RNF216, RNF4, RNF5, ROM1, ROMO1, RPIA, RPL10A, RPL13A, RPL18, RPL26L1, RPL36AL, RPL9, RPP25, RPRD2, RPS11, RPS27, RPS27A, RPS28, RPS4Y1, RPS4Y2, RPS7, RRAGA, RSL1D1, RSRC2, RTN2, RTN3, RUFY2, RUSC1, S1PR2, S1PR5, SACK1E, SAMD1, SAMHD1, SANBR, SAR1B, SAT1, SBNO1, SCAI, SCAMP5, SDE2, SEC24A, SEC62, SENP5, SEPTIN1, SEPTIN6, SERPINF1, SERPINF2, SESN2, SET, SETD1B, SETDB1, SF3B1, SFPQ, SFTA2, SGK3, SGPP1, SHMT1, SHOX, SIRAL2, SIRT5, SIRT6, SKIC2, SKIDA1, SLA2, SLC11A1, SLC11A2, SLC17A7, SLC1A5, SLC22A1, SLC25A23, SLC25A33, SLC25A34, SLC25A41, SLC25A45, SLC25A6, SLC2A14, SLC2A3, SLC30A5, SLC30A6, SLC35B1, SLC35G3, SLC39A1, SLC44A2, SLC44A4, SLC4A9, SLC51A, SLTM, SLX1A, SLX1B, SMAP2, SMCHD1, SMCO1, SMCR8, SMG1, SMIM14, SMO, SNN, SNRNP35, SNRPD1, SNRPD2, SNTG2, SNX6, SON, SOS2, SP1, SP140L, SP7, SPACA4, SPACDR, SPAG4, SPAST, SPATA19, SPC24, SPDYE5, SPEGNB, SPG11, SPHK2, SPINDOC, SPMIP10, SPN, SPOCK2, SPPL2B, SPPL2C, SPRY3, SRGN, SRP54, SRPK2, SRRM1, SRSF7, SRY, SSTR5, SSUH2, ST13, ST7L, STAG1, STAT3, STAT5A, STH, STK17B, STK38, STRN3, SULT1A3, SULT1A4, SULT2A1, SULT2B1, SUSD1, SYF2, SYTL3, TAF12, TAF9, TAP1, TAP2, TARBP2, TARM1, TARS2, TBC1D10B, TBC1D3B, TBL1Y, TBX6, TCF19, TCF24, TCP11L1, TCTA, TCTN1, TDG, TEAD3, TEFM, TEKT2, TET1, TEX14, TEX28, TFCP2, TFE3, TGIF2, TGIF2-RAB5IF, TGIF2LY, THRA, TIGD3, TIMM13, TKTL1, TLCD2, TLCD3B, TLDC2, TM4SF5, TMCO2, TMED10, TMED4, TMEM120B, TMEM126A, TMEM126B, TMEM160, TMEM18, TMEM181, TMEM191B, TMEM198, TMEM201, TMEM205, TMEM41B, TMEM50B, TMEM69, TMEM82, TMPRSS11E, TMPRSS9, TMSB4X, TMSB4Y, TNF, TNFSF9, TNXB, TOMM20, TOP3A, TOR1AIP1, TPM4, TPO, TPST1, TRAP1, TRAPPC3, TRIAP1, TRIM27, TRIM49D1, TRIM49D2, TRIM64, TRIP4, TRNAU1AP, TRPM7, TSBP1, TSC22D4, TSLIG1, TSNARE1, TSPAN16, TSPAN33, TSPY1, TSPY10, TSPY2, TSPY3, TSPY4, TSPY8, TTC27, TTC9C, TUBB4A, TUBB8B, TUBD1, TULP1, TULP2, TUT1, TUT4, TXNDC11, TYK2, UBAP2, UBE2A, UBE2B, UBE2H, UBE2K, UBE2L5, UBTD1, UBXN1, UGDH, UNC45B, UPF3A, UQCC3, UQCRHL, USP3, USP34, USP37, USP4, USP50, USP8, USP9X, USP9Y, UTY, VAMP7, VARS2, VASP, VCPIP1, VCPKMT, VCY, VCY1B, VIL1, VMO1, VMP1, VPS26A, VPS29, VPS37D, VSTM1, WBP1L, WDR12, WDR19, WDR53, WDR5B, WDR81, WHR1, XBP1, XG, XPNPEP3, XPO1, XTBD1, YIPF4, YJU2, YJU2B, YPEL3, ZBED1, ZBTB12, ZBTB7A, ZBTB8A, ZBTB8B, ZC3H4, ZC3H7A, ZCCHC8, ZDHHC12, ZDHHC19, ZFP14, ZFP36L2, ZFP82, ZFTA, ZFY, ZIC2, ZIC5, ZMIZ2, ZMYM1, ZMYM3, ZMYND15, ZMYND8, ZNF157, ZNF20, ZNF213, ZNF217, ZNF260, ZNF280A, ZNF280B, ZNF345, ZNF414, ZNF48, ZNF493, ZNF529, ZNF541, ZNF556, ZNF558, ZNF564, ZNF566, ZNF57, ZNF609, ZNF692, ZNF709, ZNF738, ZNF77, ZNF829, ZNF844, ZSWIM4
